Gene lists read by software from the paper's tables and supplementary files (Rummagene). Names were converted to human gene symbols, whatever the organism studied; row order is not kept.

Genes (28): CHEK1, WEE1, CCNG1, BIRC5, BRCA1, CCND2, RBL2, TFDP2, HPRT1, CDKN1A, BRCA2, CCNG2, MRE11, CDK6, MDM2, TP53, CDKN1B, CASP3, SKP2, MAD2L1, GADD45A, CDC6, RB1, HUS1, CDK8, CCNF, CDK1, CCND1
Column: ijmm-41-06-3366.nxml--Gene_name
Caption: CCND1 and baculoviral IAP repeat containing 5, which function in cell differentiation, were upregulated (**Table I**)  Up- and downregulated genes in Raji-KD cellsCDKN1ACCND2CCND1BIRC5CCNG1CCNG2HUS1RB1RBL2BRCA2CDK1SKP2CDKN1BCDK6CASP3GADD45AMRE11ABRCA1MAD2L1MDM2CCNFCDK8WEE1CDC6HPRT1CHEK1TFDP2TP53

Paper: PMC5881754
